Paper: PMC10765630
Source: Rummagene, which extracts columns of genes from supplementary tables. Genes are given as human symbols even where the study used another organism, and not in the table's order.

Column: 13148_2023_Article_1615.nxml--Gene
Caption: method of data analysis. Primers used for qPCR are provided in Table 1 and **2**  Primer sequences for ChIP-qPCRPIK3CAPIK3CBPIK3R1HK2ENO1
Genes (25): CREBBP, ENO1, EP300, HAT1, HDAC1, HDAC10, HDAC11, HDAC2, HDAC3, HDAC4, HDAC5, HDAC6, HDAC7, HDAC8, HDAC9, HK2, KAT2A, KAT2B, KAT5, KAT8, PIK3CA, PIK3CB, PIK3R1, RPS13, XIAP

Column: 13148_2023_Article_1615.nxml--Promoter_binding_site_for_gene
Caption: method of data analysis. Primers used for qPCR are provided in Table 1 and **2**  Primer sequences for ChIP-qPCRPIK3CAPIK3CBPIK3R1HK2ENO1
Genes (5): ENO1, HK2, PIK3CA, PIK3CB, PIK3R1
